Paper: PMC12841094
Source: Rummagene, which extracts columns of genes from supplementary tables. Genes are given as human symbols even where the study used another organism, and not in the table's order.

Column: genes-17-00066.nxml-Table_1-Gene_Locus
Genes (8): COL5A1, ZNF469, VSX1, FOXO1, WNT10A, LOX, HGF, FNDC3B
